Paper: PMC6262001
Gene lists read by software from the paper's tables and supplementary files (Rummagene). Names were converted to human gene symbols, whatever the organism studied; row order is not kept.

Column: 41467_2018_7478_MOESM4_ESM.xlsx-Figure_6A-Unnamed_0
Caption: To compare more directly the myeloid compartments between the NRG-HIS mice and the NFA**2**  Supplementary Data 2
Genes (82): ACADVL, AHNAK, AKNA, ANKLE2, ANKRD12, ANKRD17, ANKRD44, ARGLU1, ARHGEF1, ARID4B, ARIH2, ASH1L, ATM, BDP1, BRD4, BTN3A1, CCDC88B, CDK12, CDK13, CREBBP, DGKA, DYNC1H1, EML4, EP300, FUS, GIMAP7, GLG1, GOLGA4, HELZ, HNRNPH1, HSPD1, KAT6A, KMT2A, MACF1, MAPK1IP1L, MDM4, MIA3, MICAL1, MPRIP, MT-ATP6, MT-CO2, MT-CO3, MT-ND2, MT-ND3, MYO1G, NKTR, PCNX1, PNISR, PRKDC, RABGAP1L, RBM5, RNF213, RSRC2, SF1, SF3A1, SMCHD1, SMG1, SNRNP70, SPEN, SRRM2, SRSF7, STAT5B, STK10, STK24, SYNE1, SYNE2, TAOK1, THOC2, TPP2, TRAPPC10, TTC3, TUT7, TXNIP, UBR5, UNC13D, USP34, USP36, UTRN, YTHDC1, ZAP70, ZNF148, ZNF609

Column: 41467_2018_7478_MOESM4_ESM.xlsx-Figure_6A-Unnamed_1
Caption: To compare more directly the myeloid compartments between the NRG-HIS mice and the NFA**2**  Supplementary Data 2
Genes (96): AKAP5, ALOX5AP, APOBEC3C, APOBEC3G, ARAP2, ARHGEF3, CCL3, CCL4, CCL5, CCR1, CCR5, CD160, CD3G, CD84, CD8A, CD8B, CD96, CRIM1, CRTAM, CSF1, CST7, CTSW, CXCR4, CXCR6, DPP4, DUSP2, DZIP3, ENC1, EOMES, ETNK1, F2R, G3BP2, GNLY, GZMA, GZMB, GZMH, GZMK, HAVCR2, HCST, IFI16, IFNG, IKZF3, ITGA1, ITGAL, ITPRIP, JMJD6, JMY, KLRD1, LAG3, LEPROTL1, LITAF, LYST, MATK, MED13, MXD4, NAB1, NCR3, NKG7, NR4A2, OASL, PDE4D, PHLDA1, PIK3AP1, PIK3R1, PITPNC1, PLAAT4, PRF1, PYHIN1, RAB27A, RAB8B, RBPJ, RGS1, RSAD2, SAMD3, SAMD9, SAMSN1, SCML4, SH2D1A, SLA, SLAMF7, SLFN5, SPATA13, STK17B, SYTL2, TIGIT, TMX4, TNFSF9, TOB1, TUBA4A, UHMK1, VCAM1, WIPF1, XCL2, ZFP36L2, ZNF331, ZNF683

Column: 41467_2018_7478_MOESM4_ESM.xlsx-Figure_6A-Unnamed_2
Caption: To compare more directly the myeloid compartments between the NRG-HIS mice and the NFA**2**  Supplementary Data 2
Genes (100): ANLN, ANP32B, ANP32E, ARHGAP11A, ASPM, ATAD2, ATAD5, AURKB, BIRC5, BRCA1, BRCA2, BUB1, CCNA2, CCNB1, CCNF, CDC20, CDCA2, CDCA8, CDK1, CDKN3, CDT1, CENPE, CENPF, CENPU, CEP152, CEP55, CIP2A, CKAP2L, CKAP5, CLSPN, DEK, DLGAP5, DUT, ENO1, EZH2, FAM111B, FANCI, GAPDH, GTSE1, H1-2, H1-3, H1-4, H1-5, H2AZ1, H2AZ2, H4C3, HELLS, HJURP, HMGB2, HMGN2, HMMR, HNRNPAB, KIF11, KIF14, KIF15, KIF18A, KIF20B, KIF22, KIF4A, KIFC1, KNL1, LMNB1, MCM3, MCM4, MCM7, MKI67, MXD3, NCAPD2, NCAPG, NCAPG2, NCAPH, NDC80, NUCKS1, NUF2, NUSAP1, PCLAF, PCNA, PRC1, PRR11, PTTG1, RAD21, RRM1, RRM2, SGO2, SHCBP1, SMC2, SMC3, SMC4, SPAG5, STMN1, TACC3, TMPO, TOP2A, TPX2, TUBA1B, TUBA1C, TUBB, TYMS, UBE2C, USP1

Column: 41467_2018_7478_MOESM4_ESM.xlsx-Figure_6A-Unnamed_3
Caption: To compare more directly the myeloid compartments between the NRG-HIS mice and the NFA**2**  Supplementary Data 2
Genes (98): ACTN4, ADA, ADAM12, ADAM19, AHNAK, AHR, ALOX5AP, ANXA1, ANXA2, ANXA6, BMAL1, CALM1, CAP1, CAPN2, CCR4, CD2, CD247, CD28, CD4, CD40LG, CD6, CD82, CD96, CLINT1, CTSH, CXCR6, DCAF7, DPP4, DUSP5, ELK3, FHIP2A, FRMD4B, FURIN, GLIPR2, GNA15, GNAI3, GPRIN3, GSTK1, GZMA, HOPX, IKZF1, IL4I1, IL7R, ITGB1, ITGB2, ITGB7, KCNA3, KDSR, LAPTM5, LGALS1, LGALS3, LMNA, LMO4, LRP10, LTB, LUZP1, MAF, MSC, MX2, MYO5A, NCOR2, NIBAN1, OAS3, OGDH, PDE4D, PDIA6, PKM, PLIN2, PPP4R2, PRKX, PTPN13, PTPRM, REEP3, RHOU, RORA, RORC, RSAD2, RUNX1, S100A4, S100A6, SEPTIN11, SH3BGRL3, SH3BP5, SIT1, SLC2A3, SOS1, SPOCK2, TC2N, TIAM1, TMEM123, TMEM167A, TMX4, TNF, TNFAIP8, TNFSF10, TP53INP1, TRAT1, TTC39C

Column: 41467_2018_7478_MOESM4_ESM.xlsx-Figure_6A-Unnamed_4
Caption: To compare more directly the myeloid compartments between the NRG-HIS mice and the NFA**2**  Supplementary Data 2
Genes (98): ABLIM1, ADAM10, C12orf57, CAMK4, CCR7, CCSER2, CD27, CD3D, CD3G, CD40LG, CD5, CD96, CHD7, CHI3L2, DGKA, DNMT3A, EEF2, EEIG1, EPB41, EVL, FAM168B, FLOT1, FYB1, GIMAP2, GIMAP5, GIMAP7, ICOS, IL16, IL6ST, IL7R, INPP4B, IPCEF1, ITGA1, ITM2A, LDHB, LDLRAP1, LEF1, LEPROTL1, LRRN3, MIOS, MX2, NCBP2, NELL2, NOA1, NOSIP, NUCB2, PABPC1, PDCD4, PDE3B, PGGHG, PIK3IP1, PRKACB, PRRC2B, PTPN11, RBL2, RBM18, RCAN3, RPL13, RPL13A, RPL18, RPL19, RPL23, RPL28, RPL3, RPL30, RPL31, RPL34, RPL4, RPL5, RPL7A, RPLP0, RPLP1, RPLP2, RPS12, RPS16, RPS19, RPS29, RPS3, RPS4X, RPS5, RPS6, SARAF, SATB1, SELL, SNRK, SORL1, STAT1, STK17A, STK17B, TBC1D4, TCF7, TESPA1, TMEM123, TNFRSF25, TNFSF8, TRABD2A, ZBTB10, ZFP36L2

Column: 41467_2018_7478_MOESM4_ESM.xlsx-Figure_6A-Unnamed_5
Caption: To compare more directly the myeloid compartments between the NRG-HIS mice and the NFA**2**  Supplementary Data 2
Genes (100): ADA2, AIF1, ALDH2, ALOX5, AP1S2, APLP2, APOBEC3A, ATF3, C1orf162, C5AR1, CALHM6, CCDC88A, CD1C, CD300E, CD36, CD55, CD68, CD74, CD83, CD86, CDKN1A, CFP, CLEC10A, CPPED1, CPVL, CSF1R, CST3, CTSH, CTSS, CXCL10, CXCL8, CYBB, DMXL2, EMILIN2, EMP1, FCER1G, FCGR3A, FCN1, FGL2, FGR, FTH1, FTL, G0S2, GLUL, GRN, HBEGF, HCK, HLA-DMA, HLA-DMB, HLA-DPA1, HLA-DPB1, HLA-DQA1, HLA-DQB1, HLA-DRA, HLA-DRB1, HLA-DRB5, IFI30, IFITM3, IGSF6, IL1B, KLF4, LGALS2, LST1, LTA4H, LYN, LYZ, MAFB, MNDA, MPEG1, MS4A6A, NCF2, NLRP3, OLR1, PEA15, PILRA, PLAUR, PLBD1, PLEK, PSAP, RAB31, RIPK2, S100A8, S100A9, SAT1, SECTM1, SERPINA1, SGK1, SLC31A2, SOD2, SULF2, TIMP1, TMEM176B, TNFAIP2, TNFSF13B, TSPO, TUBA1A, TYMP, TYROBP, VCAN, WARS1

Column: 41467_2018_7478_MOESM4_ESM.xlsx-Figure_6A-Unnamed_6
Caption: To compare more directly the myeloid compartments between the NRG-HIS mice and the NFA**2**  Supplementary Data 2
Genes (98): ADGRG1, AKAP5, ANTKMT, AOAH, ARL5B, ARPC5L, ASAH1, B3GNT7, BHLHE40, BIN2, CCL3, CCL4, CD160, CD244, CD38, CD69, CD7, CDYL, CEP78, CHST2, CRTAM, CSF2, CTSW, CXXC5, DLL1, FCER1G, FES, FGR, FOSL2, GADD45B, GATA3, GFOD1, GNLY, GNPTAB, GZMB, HOPX, ID2, IER2, IFITM2, IFITM3, IL12RB2, IL18R1, IL18RAP, IL2RB, ITGAD, ITGAM, ITGAX, KLRB1, KLRC1, KLRD1, KLRF1, LAT2, LITAF, MAFF, MAP3K8, MATK, MLC1, MYBL1, NCAM1, NCR1, NFKBIA, NFKBID, NKG7, NR4A2, NR4A3, ORAI2, OSTF1, PHACTR4, PIK3AP1, PIK3R1, PLAC8, PRF1, PRKX, PTPN12, PTPN4, RAB29, RAP2C, REL, S1PR5, SAMD3, SELL, SLAMF7, SPECC1, SPTSSB, SRGN, STYK1, SYNRG, SYTL3, TIAM1, TNFSF14, TYROBP, XCL1, XCL2, YPEL1, ZBTB10, ZBTB21, ZNF600, ZNF683

Column: 41467_2018_7478_MOESM4_ESM.xlsx-Figure_6A-Unnamed_7
Caption: To compare more directly the myeloid compartments between the NRG-HIS mice and the NFA**2**  Supplementary Data 2
Genes (100): ADNP, AFTPH, AKAP5, ARHGEF12, ARID5B, ASXL2, BATF, BIRC3, C21orf91, CCND2, CCNG2, CCR5, CD27, CD28, CD4, CEMIP2, COX5A, CREM, CSF1, CTLA4, CTSC, CXCR6, DGKH, DUSP16, DUSP4, ENTPD1, FAM184A, FAM53B, FNDC3B, FOXO1, FOXP3, FRMD4B, GATA3, GBP2, GBP5, GEM, HMCES, HPGD, ICOS, IFI44, IFI6, IGF2R, IKZF2, IL12RB2, IL18R1, IL2RA, IL2RB, IL6ST, KAT2B, LAYN, LIMA1, LPXN, MAF, NAMPT, NCOR2, NEDD9, PBXIP1, PELI1, PHACTR2, PHLDA1, PHTF2, PIK3IP1, PIK3R3, PRDM1, PRNP, RASGRP1, RGS1, RHOG, RHOH, RTKN2, RUNX3, SAMSN1, SDF4, SERPINB9, SIRPG, SLAMF1, SNX5, SOX4, SPATS2L, SPOCK2, SSH1, STAM, TBC1D4, TENT5C, TFRC, TIGIT, TLK1, TNFRSF18, TNFRSF1B, TNFRSF4, TNFRSF9, TNIP3, TOR1AIP2, TRPM2, TYMP, UBE2H, UGP2, VDR, ZBTB38, ZC3H12C

Column: 41467_2018_7478_MOESM4_ESM.xlsx-Figure_6A-Unnamed_8
Caption: To compare more directly the myeloid compartments between the NRG-HIS mice and the NFA**2**  Supplementary Data 2
Genes (98): APP, ATF3, BCL11A, BLNK, BMF, BTG2, CBX4, CCDC50, CCDC88A, CD36, CD74, CD83, CDYL, CLEC4C, COBLL1, CORO1C, CSF2RB, CXXC5, CYB561A3, CYBB, DCK, DUSP5, EGLN3, EIF4A3, ENAM, FCER1G, FCHSD2, FOSB, GAS6, GPR183, GRN, GZMB, HERPUD1, HSP90AB1, HSP90B1, HSPA5, HYOU1, IDH3A, IFIT2, IL3RA, IRF4, IRF7, IRF8, ITM2C, JCHAIN, KLF4, LDLRAD4, LGMN, LILRA4, LILRB4, LYN, MAP1A, MAPKAPK2, MEF2C, MPEG1, MS4A6A, MZB1, NEK8, NIBAN3, PEA15, PLAC8, PLD4, PLEK, PLK2, PMAIP1, POLB, PTPRE, RAB11FIP1, RASD1, RGS2, RNASE6, RRBP1, RUBCNL, SCARB2, SELENOS, SEMA7A, SERPINF1, SH2B3, SLC15A4, SLC1A4, SLC20A1, SMPD3, SNAI1, SOX4, SPCS1, SPIB, STAP1, SULF2, SYK, TCF4, TGFBI, TLR7, TRAF4, TSPAN13, UBE2J1, UGCG, VEGFB, ZBTB18

Column: 41467_2018_7478_MOESM4_ESM.xlsx-Figure_6A-Unnamed_9
Caption: To compare more directly the myeloid compartments between the NRG-HIS mice and the NFA**2**  Supplementary Data 2
Genes (94): AFF3, ALOX5, ARHGAP17, ATP8A1, BANK1, BASP1, BCL2, BICD2, BLNK, BTK, CAMK2D, CCDC191, CD19, CD22, CD37, CD72, CD74, CD79A, CD79B, CD83, CDCA7L, CIITA, CXCR5, CYB561A3, CYBB, DENND5B, DHTKD1, DMXL1, EHD3, FCMR, FCRL1, FCRL5, FCRLA, GGA2, GLB1, HLA-DMB, HLA-DOA, HLA-DOB, HLA-DPA1, HLA-DPB1, HLA-DQA1, HLA-DQB1, HLA-DRA, HLA-DRB1, HLA-DRB5, IQSEC1, IRAG2, KDM4B, LAT2, LYN, MAP3K1, MARCHF1, MARCHF9, MARCKS, MEF2C, MS4A1, NIBAN3, OSBPL10, PATL2, PAX5, PIK3AP1, PKIG, PLAC8, PLCG2, PLEKHA2, PLEKHG1, PLPP5, POU2F2, PRKCB, PRKD3, QRSL1, RALGPS2, RUBCNL, SESTD1, SETBP1, SIGLEC10, SMIM14, SPIB, STRBP, STX7, SWAP70, SYK, TCF4, TCL1A, TLR10, TNFRSF13C, TPD52, TRIM38, TTN, UBE2J1, WDFY4, ZCCHC7, ZHX2, ZNF608

Column: 41467_2018_7478_MOESM4_ESM.xlsx-Figure_6B-Figure_8B
Caption: To compare more directly the myeloid compartments between the NRG-HIS mice and the NFA**2**  Supplementary Data 2
Genes (98): ANKLE2, ANKRD11, ANKRD13D, ANP32E, ANXA6, AP1G2, APOBEC3C, ARGLU1, ARHGAP4, ARHGEF3, ARID4A, ARID4B, ASH1L, BAZ1B, BTN3A1, CAPRIN1, CCDC88C, CCT3, CCT7, CHD4, CHD9, CLSTN1, CUL3, DDX6, DNAJA2, EMB, EML4, ETS1, EVL, FKBP3, GCC2, GOLGA4, GOLGB1, H1-4, HELZ, HIPK1, HTATSF1, IL7R, INPP5D, KAT6A, KDM2B, LNPEP, LSM14A, MSL3, MT-ATP6, MT-CO1, MT-CO2, MT-CO3, MT-ND2, MT-ND4, MYH9, NAA50, NLRP1, NOP56, NOP58, NSD1, NSD3, OGA, OPTN, PHF11, PNISR, PRRC2C, PSME3IP1, RABEP1, RBL2, RBM27, RLF, RNF213, RPS15A, RPS18, RSF1, RWDD1, SETD5, SH3KBP1, SMARCC2, SMG1, SON, SPN, SRRM2, SRSF11, STK10, SUN2, SYNE1, SYNE2, TFRC, THOC2, TIAM1, TOP2B, TRAF3IP3, TTN, UBR5, UFC1, UFD1, USP34, UTRN, WIPF1, ZNF638, ZNF644

Column: 41467_2018_7478_MOESM4_ESM.xlsx-Figure_6B-Unnamed_1
Caption: To compare more directly the myeloid compartments between the NRG-HIS mice and the NFA**2**  Supplementary Data 2
Genes (100): AIF1, ALDH2, AOAH, AP1S2, APLP2, APOBEC3A, ATF3, C5AR1, C9orf72, CD300E, CD55, CDKN1A, CEBPB, CFD, CFP, CLEC7A, CSF1R, CTSB, CTSS, CXCL10, CXCL8, CYBB, DMXL2, DUSP1, EMILIN2, FCER1G, FCGR3A, FCN1, FFAR2, FGD4, FGL2, FGR, FPR1, FTH1, FTL, G0S2, GBP1, GBP5, GLUL, GPCPD1, GRN, HBEGF, HCK, HIF1A, HLA-DRA, IER3, IFI30, IFITM3, IGSF6, IL1B, ITM2B, KLF4, LILRB2, LRRK2, LST1, LYN, LYZ, MAFB, MARCHF1, MEFV, MNDA, MS4A6A, MS4A7, MXD1, NAMPT, NCF2, NFKBIA, NINJ1, OLR1, OSM, PDE4B, PLAUR, PLBD1, PSAP, RAB20, RIPK2, S100A6, S100A8, S100A9, SAT1, SECTM1, SERPINA1, SOD2, SRGN, STEAP4, TIMP1, TLR4, TMEM176A, TMEM176B, TNFAIP2, TNFSF10, TNFSF13B, TREM1, TSPO, TXNIP, TYMP, TYROBP, VCAN, VEGFA, WARS1

Column: 41467_2018_7478_MOESM4_ESM.xlsx-Figure_6B-Unnamed_2
Caption: To compare more directly the myeloid compartments between the NRG-HIS mice and the NFA**2**  Supplementary Data 2
Genes (98): ACTR2, AKR1A1, ARHGAP17, ARRDC2, ATF6, ATG3, ATP2B1, BAZ1A, BOD1L1, BTN2A2, CALHM6, CAPZB, CCT6A, CD86, CDC42SE2, CIITA, CMTM6, CPPED1, CSF1R, CTNNB1, CTSS, CYBB, DICER1, DNAJA1, EEA1, EIF3H, EIF4E2, ELOB, EMILIN2, ETV6, FCHSD2, FLI1, FTH1, GLIPR1, GNAI3, HIF1A, HLA-DQA1, HLA-DRB5, IFI30, KARS1, KLF4, LAPTM4A, LRPAP1, LST1, LYZ, MAP3K8, MED1, MEF2A, MT-CYB, MT-ND3, MTDH, MYOF, NARS1, NCOA4, NDUFB2, NOLC1, NPC2, NR4A1, NUMB, OS9, PARK7, PBRM1, PCF11, PHACTR2, PLP2, PNPLA8, PPP1R15B, PPP4R3A, PRCP, PRMT2, PSAP, RAB21, RAB2A, RAB31, RAB7A, RAD23B, RAP1A, RARS1, RB1, RIF1, RPL3, SERINC1, SLC3A2, SPEN, SQSTM1, STRAP, STX11, SUPT16H, SYNGR2, TIMP1, TMEM131L, TRIB1, TRIM38, TUBA1A, TXN, UBE2N, USO1, ZC3H13

Column: 41467_2018_7478_MOESM4_ESM.xlsx-Figure_6B-Unnamed_3
Caption: To compare more directly the myeloid compartments between the NRG-HIS mice and the NFA**2**  Supplementary Data 2
Genes (100): ACAA1, ACTG1, AHR, AKIRIN1, ALCAM, ANXA2, ANXA5, AP2S1, ARL4C, ARPC1B, ATF5, ATP1B1, BAIAP2, BASP1, C1orf162, CA2, CALR, CAT, CCDC88A, CD1C, CD1E, CD74, CD83, CDKN1A, CIITA, CLEC10A, CLIC2, COTL1, CPVL, CST3, CTSZ, DBI, DENR, DPYSL2, EIF5A, EMP1, EPB41L2, FCER1A, FILIP1L, FLII, FNIP2, GDI2, GLB1, GPR183, GRN, GSN, GSTP1, HADHA, HLA-DMB, HLA-DOA, HLA-DPA1, HLA-DPB1, HLA-DQA1, HLA-DQA2, HLA-DQB1, HLA-DQB2, HLA-DRA, HLA-DRB1, HLA-DRB5, HMG20B, IDO1, IFI27, IFITM3, IL1R2, INSIG1, IPCEF1, JAML, KCNK6, LGALS1, LGALS2, LGALS9, LMNA, LST1, MCOLN2, MGA, MS4A6A, MTHFD2, MTPN, NDRG2, OGFRL1, PAK1, PDLIM1, PEA15, PIP4K2A, PTGS2, RAB31, RNH1, RPS13, S100B, SAMHD1, SPATS2, SSR1, TGFBI, TMSB10, TMSB4X, TRMT6, TUBA1A, UVRAG, VIM, WARS1

Column: 41467_2018_7478_MOESM4_ESM.xlsx-Figure_6B-Unnamed_4
Caption: To compare more directly the myeloid compartments between the NRG-HIS mice and the NFA**2**  Supplementary Data 2
Genes (98): ABLIM1, ARHGAP35, ARHGAP9, ASPM, CCL4, CCL5, CCNT1, CD247, CD69, CD96, CEMIP2, CENPE, CENPF, CEP78, CNOT6L, CST7, CTSW, DUSP4, EMB, ETS1, EZH2, F2R, FAM107B, FYN, GATA3, GNG2, GNLY, GPRIN3, GZMA, GZMB, GZMK, H1-3, HMGB2, HOPX, IL12RB2, IL18RAP, IL2RB, IL32, IL7R, KIF22, KLRB1, KLRC1, KLRD1, KNL1, LTB, MACF1, MATK, MIER1, MKI67, MYBL1, NAA38, NAP1L4, NCAM1, NCOR2, NHERF1, NKG7, NUSAP1, ORAI2, PBXIP1, PCM1, PDE4D, PIK3R1, PPP1R16B, PRF1, PRKCH, PRKX, PTPN22, PTPN4, PTPRCAP, RNF19A, RORA, SAMD3, SATB1, SGO2, SH2D1A, SLA, SLC38A1, SLFN5, SMC4, SPOCK2, STAT4, STMN1, SUN2, SYNE2, SYTL2, SYTL3, TC2N, TENT5C, TNFSF14, TOP2A, TPX2, UBE2H, UBE3A, USP1, XCL1, XCL2, ZBTB38, ZFP36L2

Column: 41467_2018_7478_MOESM4_ESM.xlsx-Figure_6B-Unnamed_5
Caption: To compare more directly the myeloid compartments between the NRG-HIS mice and the NFA**2**  Supplementary Data 2
Genes (96): ABHD15, ACACA, ADAM19, AFF1, ALOX5AP, APP, ATOSA, BCL11A, BLNK, BRD2, BTG2, C12orf75, CARD11, CCDC50, CLEC4C, CYB561A3, DAAM1, DCK, DUSP5, EDEM1, EGLN3, EIF3I, FCHSD2, GALNT2, GAS6, GBA2, GNA15, GPR183, GTF3A, GZMB, HERPUD1, HSP90B1, ICOSLG, ID2, IL3RA, IRF4, IRF7, IRF8, ITM2C, JCHAIN, LDLRAD4, LGMN, LHFPL2, LILRA4, LTB, MAP1A, MAPKAPK2, MBNL3, MLYCD, MPEG1, MYBL2, MZB1, NIBAN3, PIK3AP1, PLAC8, PLD4, PMEPA1, POLB, PPARA, PPM1K, PRXL2A, RAB11FIP1, RASD1, RFLNB, RGS1, RGS2, RNF11, RNF2, SCN9A, SCRN1, SDE2, SEC31A, SEL1L3, SEMA7A, SERPINF1, SLC15A4, SLC1A4, SLC20A1, SMPD3, SNAI1, SPCS1, SPIB, SRM, SSR3, TCF4, TEX2, TGFBI, TPM2, TSPAN13, TXN, UGCG, USP7, XBP1, ZBTB18, ZFAND1, ZNF331

Column: 41467_2018_7478_MOESM4_ESM.xlsx-Figure_6B-Unnamed_6
Caption: To compare more directly the myeloid compartments between the NRG-HIS mice and the NFA**2**  Supplementary Data 2
Genes (99): ACTG1, ANPEP, ANXA6, AP3D1, APOL3, ASAP1, ATP1A1, BASP1, BATF3, BLOC1S6, C1QBP, C1orf54, CADM1, CAMK2D, CCND1, CCSER1, CD40, CD59, CD74, CLEC9A, CLIC2, CLNK, CPNE3, CPVL, CSRP1, CST3, CYB5R3, DBN1, DDB1, DIPK2A, DNASE1L3, DSE, DUSP4, DYSF, EDEM1, EGLN3, EIF3L, EIF6, ENPP1, ENSA, FLT3, FNBP1, FNIP2, FOXN2, G3BP2, GM2A, GSTP1, HDAC9, HLA-DPA1, HLA-DPB1, HLA-DQA2, HLA-DQB2, HLA-DRA, HLA-DRB1, HPS5, IDO1, IRF8, LAG3, LGMN, MPEG1, NAAA, NAP1L1, NAV1, NCAM1, NET1, PELI1, PIK3CB, PPA1, PPT1, PTK2, RAB30, RGCC, RGS10, RPL4, RPLP0, RUBCNL, S100A10, S100B, SERPINB1, SERPINB9, SFT2D2, SHTN1, SLAMF7, SLAMF8, SNX3, SRSF7, SUB1, TACSTD2, TAP1, TMSB4X, TNF, TOMM34, TRMT112, TSPAN33, TXN, VAC14, VCAM1, WDFY4, XCR1

Column: 41467_2018_7478_MOESM4_ESM.xlsx-Figure_6D-Figure_8D
Caption: To compare more directly the myeloid compartments between the NRG-HIS mice and the NFA**2**  Supplementary Data 2
Genes (99): AHNAK, AHR, ANXA1, ANXA2, ARL4C, ATP2B4, ATP8B2, CAB39, CAMK4, CCND2, CD2, CD247, CD27, CD28, CD3D, CD3E, CD4, CD44, CD5, CD6, CNOT6L, DEF6, DGKA, DIAPH1, DNAJB1, DUSP4, ELOVL5, EMB, FAM107B, FAM177A1, FRMD4B, FTH1, FYB1, GATA3, GIMAP4, GLG1, GNG2, GPRIN3, GSPT1, GSTK1, HSPA1A, ICOS, IL2RG, IL32, IL6ST, IL7R, ITGB1, ITM2A, JMY, JUN, LCK, LGALS1, LMNA, MAF, MBP, NAMPT, NCOR2, NFKBIZ, NR3C1, PDE4D, PFKFB3, PHACTR2, PLIN2, PPP1CB, PTGER4, RCAN3, RGCC, RHOB, RILPL2, RNF125, RORA, RPS6KA3, S100A10, S100A4, S100A6, SAMSN1, SARAF, SEMA4D, SH3BGRL3, SKI, SLC2A3, SLFN5, SPOCK2, SRGN, STAT5B, STOM, TAB2, TC2N, TCF7, TES, TNFAIP3, TNFAIP8, TNFRSF1B, TNFRSF25, TNFRSF4, TPT1, TRAF5, YTHDF3, ZAP70

Column: 41467_2018_7478_MOESM4_ESM.xlsx-Figure_6D-Unnamed_1
Caption: To compare more directly the myeloid compartments between the NRG-HIS mice and the NFA**2**  Supplementary Data 2
Genes (97): AFF3, ALOX5, BACH1, BANK1, BASP1, BTN2A2, CAMK2D, CCDC141, CD19, CD22, CD37, CD72, CD74, CD79A, CD79B, CD83, CXCR5, CXXC5, CYB561A3, CYBB, DMXL1, EIF2AK3, FCHSD2, FCMR, FCRL1, FCRL2, FCRL5, FCRLA, FOXP1, GBP4, GGA2, GPR18, HERPUD1, HLA-DMA, HLA-DMB, HLA-DOA, HLA-DPA1, HLA-DPB1, HLA-DQA1, HLA-DQB1, HLA-DRA, HLA-DRB1, HRK, HVCN1, ICOSLG, IRAG2, IRF8, KDM4B, LAT2, LYN, MEF2A, MEF2C, MKNK2, MPEG1, MS4A1, MTSS1, NCOA3, NEIL1, NFKBID, NIBAN3, PARP14, PARP15, PAX5, PCDH9, PEG10, PHACTR1, PIK3AP1, PIKFYVE, PLCG2, PLEK, PLEKHA2, PLEKHG1, RAB30, RALGPS2, RASGEF1B, RB1, RERE, RGS2, RUBCNL, SIK1, SMIM14, SNX2, SPIB, STRBP, STX7, SWAP70, SYK, TCF4, TCL1A, TNFRSF13C, TSPAN13, TSPAN3, TTN, WDFY4, YBX3, ZBTB10, ZCCHC7

Column: 41467_2018_7478_MOESM4_ESM.xlsx-Figure_6D-Unnamed_2
Caption: To compare more directly the myeloid compartments between the NRG-HIS mice and the NFA**2**  Supplementary Data 2
Genes (13): ASH1L, CAST, KHDRBS1, KIRREL1, MT-ATP6, MT-CO1, MT-CO3, MT-ND2, MT-ND4, MUC16, SRRM2, TUBB4B, UBE2J1

Column: 41467_2018_7478_MOESM4_ESM.xlsx-Figure_6D-Unnamed_3
Caption: To compare more directly the myeloid compartments between the NRG-HIS mice and the NFA**2**  Supplementary Data 2
Genes (100): ACTB, ACTG1, ANP32B, ANP32E, ANXA5, ARHGAP11A, ASPM, ATAD2, AURKB, BIRC5, BRCA2, C2CD5, CCNA2, CDCA5, CDK1, CDT1, CENPE, CENPF, CENPU, CEP55, CHEK1, CIT, CKAP2L, CKAP5, CLSPN, DEK, DLGAP5, DNMT1, DPYSL2, DUT, ENO1, EXO1, GAPDH, H1-2, H1-3, H1-4, H1-5, H2AC8, H2AZ1, H2AZ2, H4C3, HELLS, HJURP, HMGB2, HNRNPAB, ILF2, JPT1, KIF11, KIF14, KIF15, KIF22, KIF2C, KIF4A, KNL1, LMNB1, MCM3, MCM4, MCM6, MCM7, MKI67, NASP, NCAPD2, NCAPG, NCAPH, NSD2, NUCKS1, NUDT21, NUSAP1, PCLAF, PCNA, PCNT, PKM, PKMYT1, PLK1, PRC1, PRKDC, PSMD1, RACGAP1, RAD21, RRM1, RRM2, SAE1, SGO2, SKA3, SLC25A5, SMC2, SMC4, STMN1, TACC3, TK1, TMPO, TOP2A, TOPBP1, TPX2, TTK, TUBA1B, TUBB, TYMS, USP1, VIM

Column: 41467_2018_7478_MOESM4_ESM.xlsx-Figure_6D-Unnamed_4
Caption: To compare more directly the myeloid compartments between the NRG-HIS mice and the NFA**2**  Supplementary Data 2
Genes (87): ADGRG1, AKAP5, AKNA, APOBEC3C, ARAP2, CARD16, CCL4, CCL5, CCR5, CD3D, CD8A, CD8B, CEMIP2, CEP78, CFLAR, CHD4, CIRSR, CRACR2A, CRTAM, CST7, CTSW, CX3CR1, DENND1C, DUSP2, EID1, EIF4G3, ENC1, EOMES, ETS1, FERMT3, FIP1L1, FYN, GNLY, GPRIN3, GSTP1, GTF3C1, GZMA, GZMB, GZMH, GZMK, HAVCR2, ID2, IDI1, IL2RB, IRF4, ITGAL, ITK, LAG3, LATS1, LNPEP, LPIN2, LYST, MRPL10, NAF1, NHERF1, NKG7, PDE4D, PGPEP1, PIK3R1, PIP4K2A, POLR3GL, PPM1A, PRF1, PRKCH, RAB27A, RBM28, RNF19A, RPS6KC1, RUNX3, SAMD3, SAT2, SLA2, SLAMF7, SNTB2, SPATA13, SRRT, SRSF7, SYNE1, SYTL3, TFAM, TIGIT, TPST2, TSEN54, UAP1, USP11, VCAM1, ZMYND11

Column: 41467_2018_7478_MOESM4_ESM.xlsx-Figure_6D-Unnamed_5
Caption: To compare more directly the myeloid compartments between the NRG-HIS mice and the NFA**2**  Supplementary Data 2
Genes (87): ATF3, CCDC88A, CD38, CHST2, CLIC4, COPG1, COX5B, CPNE5, CTSD, CYCS, DAD1, DNAJB9, DNAJC1, DUSP5, EDEM1, ELL2, ENAM, ERLEC1, FKBP11, FTL, GPX4, GRN, HDLBP, HERPUD1, HM13, HSP90B1, HSPA5, HYOU1, IGLL5, IRF7, ITM2C, JCHAIN, KDELR2, KDM5D, KIF13B, MEA1, MTDH, MZB1, NANS, NME8, NUCB2, OXA1L, PDHB, PDIA4, PEA15, PELI1, POLR3C, PPIB, PRDM1, PRDX4, PSAP, RBSN, RNASE6, RPN1, RPN2, RRBP1, SDC1, SDF2L1, SEC11C, SEC24D, SEC61A1, SEL1L, SEL1L3, SELENOS, SEMA7A, SERP1, SH2B3, SLAMF7, SPCS1, SSR2, SSR3, SSR4, SUDS3, SULF2, TCF4, TENT5C, TMED5, TMT1A, TNFRSF13B, TOP6BL, TRAM1, TRAM2, TRIB1, TXNDC11, UBE2J1, XBP1, ZNF773

Column: 41467_2018_7478_MOESM4_ESM.xlsx-Figure_6E-Figure_8E
Caption: To compare more directly the myeloid compartments between the NRG-HIS mice and the NFA**2**  Supplementary Data 2
Genes (41): ARID4B, ASAP1, BRCA2, CANX, CCNL1, CENPF, CEP350, COA1, COX7C, EIF4A2, FANCA, GIMAP4, GSPT1, HARS1, HNRNPAB, HP1BP3, IFI44L, IRF1, LASP1, MOB3A, MS4A1, MT-CO2, MT-CO3, MT-ND2, MT-ND3, MYO9B, NR3C1, NR4A3, OS9, PSME1, PTPN6, RBM3, RCAN3, SUSD6, TKT, TOP1, TRIM22, UBE2D3, USP15, XPO1, XYLT1

Column: 41467_2018_7478_MOESM4_ESM.xlsx-Figure_6E-Unnamed_1
Caption: To compare more directly the myeloid compartments between the NRG-HIS mice and the NFA**2**  Supplementary Data 2
Genes (99): ADM, AIF1, APLP2, APOBEC3A, BACH1, C5AR1, CD300E, CD36, CD63, CD68, CD74, CD86, CDKN1A, CFP, CLEC7A, CPPED1, CPVL, CST3, CTSB, CTSH, CTSS, CTSZ, CXCL8, CYBB, CYRIA, EMILIN2, EMP1, ETS2, FCER1G, FCN1, FGL2, FGR, FPR1, FTH1, FTL, GLUL, GPCPD1, GRN, HLA-DPA1, HLA-DPB1, HLA-DQA1, HLA-DQB1, HLA-DRA, HLA-DRB1, ICAM1, IFI27, IFI30, IGSF6, IL1B, ITGA5, JAK2, JAML, KLF4, KYNU, LGALS3, LIMS1, LST1, LYZ, MMP19, MPEG1, MS4A6A, MXD1, MYOF, NAMPT, NCF2, NCOA4, NINJ1, NLRP3, OLR1, PEA15, PLAUR, PLEK, PLEKHO1, PNP, PPIF, PPP1R15A, PSAP, PTPRE, S100A11, S100A6, S100A8, S100A9, SAT1, SERPINA1, SGK1, SLC43A2, SLC8A1, SULF2, THBS1, THEMIS2, TIMP1, TNFAIP2, TUBA1A, TYMP, TYROBP, UBE2R2, VCAN, VEGFA, WARS1

Column: 41467_2018_7478_MOESM4_ESM.xlsx-Figure_6E-Unnamed_2
Caption: To compare more directly the myeloid compartments between the NRG-HIS mice and the NFA**2**  Supplementary Data 2
Genes (99): ABLIM1, AKNA, ANXA6, ARL4C, ARL5B, BCL11B, BIRC2, BLTP1, CARD11, CASP4, CCND2, CCNG1, CD2, CD247, CDC42SE2, CST7, CYLD, EID1, ELK4, EMB, EPB41, ERCC6L2, ETS1, FAM177A1, FYN, GNAI3, GNG2, GNLY, GZMB, HNRNPH3, IFI16, IFITM2, IL32, IL7R, ITGAL, ITK, JAK1, KRR1, LCK, LMAN1, LNPEP, LRBA, MRFAP1, NSD3, ORAI1, P2RY10, P2RY8, PDCD4, PDE4D, PIK3R1, PITPNC1, PPP1CB, PRF1, PRKACB, PRKCH, PRKX, PTGER4, PTPRCAP, RASGRP1, RNF125, RNF19A, RORA, RPL18, RPL29, RPL35A, RPLP0, RPS14, RPS19, RPS23, RPS3, RPS4X, RPS6, RPS7, RUNX3, SAMD3, SELL, SENP7, SH2D2A, SKAP1, SLA, SLC38A1, SLFN12L, SLFN5, SMARCA5, SPOCK2, SSU72, STK17A, STK17B, STK24, SYNE1, SYNE2, TCF7, TNFAIP3, TRIB2, TRIM44, UQCRC2, VPS51, WIPF1, ZEB1

Column: 41467_2018_7478_MOESM3_ESM.xlsx-NRGF-HIS_Flt3LG-ENS_ID
Caption: Next, we examined the expression of four genes (MDA5/IFIH**1**)  Supplementary Data 1
Genes (317): ABI3, ACAP2, ADAT1, ADNP, AKAP13, ALKBH7, AMMECR1L, ANAPC11, ANKRD44, API5, APOBEC3G, APOOL, AQP1, ARHGAP17, ARID4B, ARMCX4, ASAP1, ATF7IP, ATP1A1, ATP2B1, ATP6V1A, ATP6V1B2, ATP6V1H, ATP8A1, ATRX, BAZ2B, BBLN, BCKDHB, BCL11A, BCLAF1, BOK, BRF1, BST2, BTBD3, C19orf53, CALCRL, CAND1, CARD19, CARMIL3, CCDC102B, CCDC167, CCDC85B, CCP110, CCR8, CD300A, CD3D, CD52, CDK6, CENPM, CHCHD1, CHD7, CIAO2B, CLIC4, CLUH, CNOT4, CNTRL, COX6B1, CR2, CREBL2, CST7, CTDSP1, CTSW, CUL4B, CYBA, CYP2S1, DAAM1, DARS1, DARS2, DCTN3, DDX55, DHX9, DNAJC10, DNASE2, DNPH1, DOCK10, DOCK11, DPP4, DPYSL2, DTYMK, E2F1, EBF1, EEA1, EIF2AK4, ELMO1, ELOB, ENOX2, EPRS1, EPS8, EPSTI1, EPX, ERBIN, ETNK1, EXOC5, FAABTP, FAM13A, FASTKD1, FBXO30, FBXO6, FCGR3A, FCRL2, FER, FGFBP2, FHL1, FNBP4, FOLR2, FOXO1, FOXP1, FOXP3, FRAT2, GAL3ST4, GALNT7, GEMIN5, GMFG, GNB1L, GSPT1, GUK1, GZMB, GZMH, GZMM, H4C3, HACD2, HAGHL, HCST, HEATR5B, HECTD1, HEG1, HES6, HGSNAT, HIPK3, IFI27, IFI44, IFI6, IFITM1, IFITM2, IFITM3, IFT122, IKBKB, INPP4A, IP6K1, IRF4, ISG15, ISG20, ISOC2, JTB, KCNG4, KDF1, KICS2, KIFBP, KLF11, KLHL14, KLRB1, KLRC1, KLRD1, KMT2C, KPNB1, LAMTOR4, LATS1, LCLAT1, LIM2, LIMK2, LNPEP, LY6E, MAFG, MAML1, MAN2A1, MAP3K1, MDM4, MIEF2, MITF, MME, MPO, MRPL10, MZT2B, NADK2, NDC1, NDFIP2, NDUFB1, NDUFB7, NETO2, NEURL1, NFKB1, NKG7, NSMAF, NUP160, OASL, ORC1, OTOF, OTUD1, P4HA1, P4HA2, PAK2, PAN3, PARM1, PDSS2, PF4, PFKFB4, PHAX, PHIP, PIAS1, PIKFYVE, POLE2, POLR1B, POT1, POTEF, PPBP, PPFIBP2, PPP1CB, PRF1, PSMB3, PTGS1, PUM2, RAD51D, RBBP9, RBM6, RFWD3, RLF, RNASE3, RPL27, RPL39L, RPLP2, RPS16, RPS27, RPS29, RTN1, RTN4, RUBCNL, S100A4, S100A6, S1PR4, SACK1D, SACM1L, SAMHD1, SAMTOR, SDCBP2, SEC31A, SEPSECS, SEPTIN11, SERF2, SERINC5, SETX, SHLD1, SKAP2, SLAIN1, SLC12A2, SLC23A1, SLC25A28, SLC33A2, SLC9A9, SMC3, SND1, SNRPD2, SPTBN1, SSX2IP, STIM1, TBC1D10C, TBC1D23, TBX21, TCF4, TFAM, TGFBI, THG1L, THUMPD1, TIGIT, TMEM131L, TMEM135, TMEM160, TMEM164, TMEM222, TMEM258, TNFRSF18, TNFRSF19, TNFRSF4, TNK1, TNRC6B, TOP2B, TRANK1, TRIM16, TSPAN32, TULP4, TYROBP, UBA52, UBE2S, UBE4A, UGDH, UPK3A, UQCR11, USO1, USP18, USP24, USP32, USP38, USP47, USP9X, UTP6, VAMP5, VPREB1, VSIR, WASHC4, WDR24, WDR45B, WSB1, XCL2, XCR1, YTHDC2, ZBTB38, ZDHHC21, ZMAT3, ZNF17, ZNF292, ZNF318, ZNF441, ZNF468, ZNF470, ZNF487, ZNF493, ZNF558, ZNF595

Column: 41467_2018_7478_MOESM3_ESM.xlsx-NRGF-HIS_Flt3LG-SYMBOL
Caption: Next, we examined the expression of four genes (MDA5/IFIH**1**)  Supplementary Data 1
Genes (318): ABI3, ACAP2, ADAT1, ADNP, AKAP13, ALKBH7, AMMECR1L, ANAPC11, ANKRD44, API5, APOBEC3G, APOOL, AQP1, ARHGAP17, ARID4B, ARMCX4, ASAP1, ATF7IP, ATP1A1, ATP2B1, ATP6V1A, ATP6V1B2, ATP6V1H, ATP8A1, ATRX, BAZ2B, BBLN, BCKDHB, BCL11A, BCLAF1, BOK, BRF1, BST2, BTBD3, C19orf53, CALCRL, CAND1, CARD19, CARMIL3, CCDC102B, CCDC167, CCDC85B, CCP110, CCR8, CD300A, CD3D, CD52, CDK6, CENPM, CHCHD1, CHD7, CIAO2B, CLIC4, CLUH, CNOT4, CNTRL, COX6B1, CR2, CREBL2, CST7, CTDSP1, CTSW, CUL4B, CYBA, CYP2S1, DAAM1, DARS1, DARS2, DCTN3, DDX55, DHX9, DNAJC10, DNASE2, DNPH1, DOCK10, DOCK11, DPP4, DPYSL2, DTYMK, E2F1, EBF1, EEA1, EIF2AK4, ELMO1, ELOB, ENOX2, EPRS1, EPS8, EPSTI1, EPX, ERBIN, ETNK1, EXOC5, FAABTP, FAM13A, FASTKD1, FBXO30, FBXO6, FCGR3A, FCRL2, FER, FGFBP2, FHL1, FNBP4, FOLR2, FOXO1, FOXP1, FOXP3, FRAT2, GAL3ST4, GALNT7, GEMIN5, GMFG, GNB1L, GSPT1, GUK1, GZMB, GZMH, GZMM, H4C3, HACD2, HAGHL, HCST, HEATR5B, HECTD1, HEG1, HES6, HGSNAT, HIPK3, IFI27, IFI44, IFI6, IFITM1, IFITM2, IFITM3, IFT122, IKBKB, INPP4A, IP6K1, IRF4, ISG15, ISG20, ISOC2, JTB, KCNG4, KDF1, KICS2, KIFBP, KLF11, KLHL14, KLRB1, KLRC1, KLRD1, KMT2C, KPNB1, LAMTOR4, LATS1, LCLAT1, LIM2, LIMK2, LNPEP, LY6E, MAFG, MAML1, MAN2A1, MAP3K1, MDM4, MIEF2, MITF, MME, MPO, MRPL10, MZT2B, NADK2, NDC1, NDFIP2, NDUFB1, NDUFB7, NETO2, NEURL1, NFKB1, NKG7, NSMAF, NUP160, OASL, ORC1, OTOF, OTUD1, P4HA1, P4HA2, PAK2, PAN3, PARM1, PDSS2, PF4, PFKFB4, PHAX, PHIP, PIAS1, PIKFYVE, POLE2, POLR1B, POT1, POTEF, PPBP, PPFIBP2, PPP1CB, PRF1, PSMB3, PTGS1, PUM2, RAD51D, RBBP9, RBM6, RFWD3, RLF, RNASE3, RPL27, RPL39L, RPLP2, RPS16, RPS27, RPS29, RTN1, RTN4, RUBCNL, S100A4, S100A6, S1PR4, SACK1D, SACM1L, SAMHD1, SAMTOR, SCO2, SDCBP2, SEC31A, SEPSECS, SEPTIN11, SERF2, SERINC5, SETX, SHLD1, SKAP2, SLAIN1, SLC12A2, SLC23A1, SLC25A28, SLC33A2, SLC9A9, SMC3, SND1, SNRPD2, SPTBN1, SSX2IP, STIM1, TBC1D10C, TBC1D23, TBX21, TCF4, TFAM, TGFBI, THG1L, THUMPD1, TIGIT, TMEM131L, TMEM135, TMEM160, TMEM164, TMEM222, TMEM258, TNFRSF18, TNFRSF19, TNFRSF4, TNK1, TNRC6B, TOP2B, TRANK1, TRIM16, TSPAN32, TULP4, TYROBP, UBA52, UBE2S, UBE4A, UGDH, UPK3A, UQCR11, USO1, USP18, USP24, USP32, USP38, USP47, USP9X, UTP6, VAMP5, VPREB1, VSIR, WASHC4, WDR24, WDR45B, WSB1, XCL2, XCR1, YTHDC2, ZBTB38, ZDHHC21, ZMAT3, ZNF17, ZNF292, ZNF318, ZNF441, ZNF468, ZNF470, ZNF487, ZNF493, ZNF558, ZNF595

Column: 41467_2018_7478_MOESM3_ESM.xlsx-NRGF-HIS_Fluc-ENS_ID; 41467_2018_7478_MOESM3_ESM.xlsx-NRGF-HIS_Fluc-SYMBOL
Caption: Next, we examined the expression of four genes (MDA5/IFIH**1**)  Supplementary Data 1
Genes (11): CLIP4, CPAP, EPX, F13A1, FCHO2, GNA12, MPO, PPBP, PRG3, RNASE3, ZIK1
